Paper: PMC6100365
Gene lists read by software from the paper's tables and supplementary files (Rummagene). Names were converted to human gene symbols, whatever the organism studied; row order is not kept.

Column: molecules-23-01261.nxml--No
Caption: 30 compounds were identified by comparing their MS spectra with those of reference compounds (**Table 3**)  Characterization of 30 reference compounds by using UPLC/ESI-MS/MSS1S2S3S4S5S6S7S8S9S10S11S12S13S14S15S16S17S18S19S20S21S22S23S24S25S26S27S28S29S30
Genes (18): RPS25, RPS28, RPS19, RPS23, RPS15, RPS21, RPS5, RPS24, PSMD1, RPS27, RPS17, RPS16, FAU, RPS29, RPS26, RPS20, RPS13, RPS18
